Paper: PMC4299918
Gene lists read by software from the paper's tables and supplementary files (Rummagene). Names were converted to human gene symbols, whatever the organism studied; row order is not kept.

Column: v1.xml-Table_1-Gene_name
Genes (6): ABCA6, CCNA2, GHR, IGF1R, IGF2, MASP1

Column: v1.xml-Table_2-G-E_correlation_filter
Genes (10): CCNH, EPHX1, ERCC4, GPX1, GSK3B, KIRREL3, LCAT, PIN1, PMS1, TSPO

Column: v1.xml-Table_2-Unnamed_6
Genes (8): AKR1C3, ALDH1L1, ALOX12, HSD17B1, IGF2R, SLC6A3, SOD3, TLR2

Column: v1.xml-Table_3-G-E_correlation_filterCorrected_LR_p-value_0_022
Genes (11): ABCC2, AURKA, BRIP1, CELA1, HSD17B1, KRT23, MASP1, MSH3, OPRD1, PIN1, TERT

Column: v1.xml-Table_3-Unnamed_6
Genes (15): AKR1C3, ALOX12, CCNH, GDF15, GPX3, GSK3B, IGF2, IGFBP1, PIN1, RGS6, SLC6A3, TEP1, TLR2, TSPO, XRCC3
